Paper: PMC8881990
Gene lists read by software from the paper's tables and supplementary files (Rummagene). Names were converted to human gene symbols, whatever the organism studied; row order is not kept.

Column: v1.xml-Table_2-Nuclear_envelope_compartment
Genes (7): LBR, LEMD2, LEMD3, SYNE2, SYNE4, TMEM43, TOR1AIP1

Column: v1.xml-Table_2-Gene
Genes (7): EMD, LBR, LEMD3, SYNE1, SYNE2, TMEM43, TOR1A

Column: v1.xml-Table_3-Gene
Genes (5): AAAS, GLE1, NUP107, NUP155, NUP62
